Source: Rummagene, which extracts columns of genes from supplementary tables. Genes are given as human symbols even where the study used another organism, and not in the table's order.

Genes (5): AARS1, XPNPEP1, GFAP, ALDH1L1, SLC1A2
Column: fnagi-10-00122.nxml--Gene
Caption: Real Time quantitative PCR (RT-qPCR) assays were conducted in duplicate on **1**  Taqman probes used in the present study including housekeeping genes (GUS-B, XPNPEP1 and AARS), glutamate transporter 1 (GLT1), vesicular glutamate transporter 1 (vGLUT1), aldehyde dehydrogenase 1 family member 1 (ALDH1L1) and glial fibrillary acidic protein (GFAP)Housekeeping genesGUS-BXPNPEP1AARSGenes analyzedGLT1vGLUT1ALDH1L1GFAP

Paper: PMC5932187
